Source: Rummagene, which extracts columns of genes from supplementary tables. Genes are given as human symbols even where the study used another organism, and not in the table's order.

Genes (13): RPS21, RPS24, PSMD1, RPS25, RPS5, RPS15, RPS20, RPS23, RPS16, RPS19, RPS13, RPS18, RPS17
Column: mmc1.docx-0-No

Paper: PMC10965490
